Paper: PMC5621870
Gene lists read by software from the paper's tables and supplementary files (Rummagene). Names were converted to human gene symbols, whatever the organism studied; row order is not kept.

Column: jciinsight-2-93739-s007.xlsx-NP_ACT_vs_NN_ACT_shortlist-Unnamed_0
Genes (8): CXCL8, IFNG, IL2, IL21, IL23A, LIF, LTA, TNF

Column: jciinsight-2-93739-s002.xlsx-A_Tcd25n_cd31n-Tcd25n_cd31p_sig-gene
Genes (393): ABCA1, ABCB1, ABCD1, ABCD2, ACTN1, ADA, ADAMTS10, ADGRA3, ADGRE1, ADGRL1, AEBP1, AFF2, AFF3, AGO4, AGTRAP, AHI1, AHNAK, AIF1, AJAP1, AKT3, ALOX5, ALS2CL, ANK3, ANKRD18B, ANKRD50, ANKRD55, ANTXR2, ANXA4, AOAH, AP3M2, ARHGAP18, ARHGAP26, ARHGAP32, ARHGEF10, ARRB1, ASIC1, ATP10D, ATP1B1, ATP2A3, ATXN1, ATXN7L1, BACH2, BAZ2B, BCL2L11, BCL7A, BMPR1A, C12orf75, C19orf73, CACHD1, CALCRL, CAMK1D, CASP1, CASP8AP2, CCDC141, CCDC88A, CD200, CD248, CD40LG, CD79A, CD84, CD8B, CDCA7L, CDH23, CDK6, CDYL2, CERS6, CGAS, CHML, CHMP7, CHN1, CISH, CLIC5, COL6A3, CPM, CPNE2, CR1, CR2, CRTAM, CSGALNACT1, CTLA4, DACT1, DENND5A, DHRS3, DMXL2, DNAH6, DNM3, DPH2, DUSP22, DUSP5, EBLN1, ECRG4, EDA, EHD3, EID1, ELAPOR1, ENPP5, ENTPD6, EPHA4, EPHB6, ERVH48-1, ETV6, F5, FAAH2, FAM184A, FAM25G, FAS, FBLN7, FBP1, FGFR1, FLNB, FLT1, FNBP1L, FRMD4B, FRY, FUT8, FXN, FZD3, FZD6, GALM, GALNT6, GBP2, GBP4, GBP5, GCNT2, GFRA2, GIPR, GLIS3, GLUL, GLYCTK, GNA11, GNAI1, GPC3, GPR132, GPR146, GPR15, GPR155, GPR160, GPR183, GPRC5B, GPRIN3, GRB10, GSTP1, HAVCR2, HDAC7, HEG1, HIPK2, HK1, HLA-DPA1, HLA-DPB1, HNRNPLL, HOMER1, HPGD, HPSE, HRH2, HSPG2, HTR6, ID3, IDUA, IFI16, IKZF2, IL17RA, IL18R1, IL2RB, IL4R, INPP5F, IRF4, ISM1, ITGA4, ITGA6, ITGB1, ITPRID2, KANSL1L, KCNN4, KCNQ5, KCTD3, KLF11, KLF13, KLF5, KLF6, KLHL29, KLHL42, KLRB1, KRT73, LAIR1, LANCL2, LDLRAD4, LFNG, LGALS14, LGALS3BP, LGMN, LIMS1, LMLN, LMO4, LONRF3, LPAR5, LPIN2, LRP12, LRRN1, LRRN3, MAF, MAML3, MAN2A1, MANSC1, MAP3K5, MAPKAPK3, MAST2, MB21D2, MBOAT1, ME3, METTL21A, MFHAS1, MFNG, MICAL2, MICAL3, MLXIP, MMP28, MPP1, MPPED2, MRPS11, MTA3, MTHFD2, MTRF1, MTRR, MYBL1, MYO15B, N4BP2, NAA16, NBEA, NEDD4, NLN, NOX1, NR4A2, NRCAM, NREP, NRIP1, NUCB2, OGFRL1, OPN3, OR2D2, OSBPL5, OSM, P2RY10, PAFAH2, PAK1, PAM, PASK, PCNX2, PCSK5, PDE4D, PDE9A, PDK1, PDZD2, PECAM1, PELI1, PFN2, PGGHG, PHTF1, PIK3CG, PKD2, PLAG1, PLCB1, PLEKHA5, PLLP, PLPP1, PLXDC1, PLXNA4, PNPLA4, PON2, PRDM1, PREX1, PRG4, PRKD3, PRR5L, PSD4, PTGER4, PTGIR, PTK2, PTK7, PTP4A3, PTPRK, PTPRM, PXYLP1, PYGB, PYHIN1, RAB27A, RAB27B, RAB34, RAPH1, RCN3, RFLNB, RGS2, RHOBTB3, RHOH, RIMKLB, RIN3, RIPK2, RNASET2, RNF144A, RNF166, RNF175, RPIA, RSAD2, RXRA, SBF2, SCAI, SCRN1, SDK2, SEMA3A, SERPINE2, SESN3, SETMAR, SGK1, SGPP2, SH2D1A, SLAMF6, SLC16A10, SLC25A53, SLC2A14, SLC30A4, SLC31A1, SLC35D2, SLC35F2, SLC40A1, SLC4A8, SMAD3, SMARCA1, SMPD1, SOAT2, SOCS2, SOX4, SP140, SPATS2L, SPON1, SPPL2B, SSBP2, ST8SIA1, STMN1, STXBP1, SUSD4, SYNE2, SYNE3, SYT11, SYTL3, TASL, TBK1, TBXAS1, TCF12, TCF4, TCF7L2, TENM1, TENT5C, TGFBR3, THEMIS, THEMIS2, TIGIT, TIMD4, TJP3, TLR1, TMEM116, TMEM156, TMEM45B, TMEM62, TNF, TNFSF10, TNIP3, TOX, TPM2, TRIB2, TSHZ2, TSPAN5, TSPYL5, TTC28, TTYH2, UBE2E2, USP6NL, VANGL1, VIPR1, XKRX, ZC3H12D, ZCCHC14, ZCCHC18, ZFHX3, ZMAT3, ZMYND8, ZNF208, ZNF215, ZNF362, ZNF496, ZNF618, ZNF711, ZNF827, ZNF862, ZSWIM5

Column: jciinsight-2-93739-s002.xlsx-B_Tcd25n_cd31p-Tcd25p_cd31p_sig-gene
Genes (85): ABCB1, AHNAK, ANXA5, AOAH, BMP2K, BMPR1A, BTLA, C12orf42, CACHD1, CDC42BPB, CELSR1, CES4A, CHST2, CLCC1, CR2, CRTAM, CSF1, DOCK3, DOCK7, DPP4, EDA, FHIP1A, FRMD4B, FRY, GNB3, GPA33, GYPC, GZMK, HKDC1, HPCAL4, HPGD, ID2, IKZF2, IL2RA, ISM1, ITGA4, ITM2A, KCNQ5, LONRF3, LRIG1, LRRN3, MAN2A1, MAP3K5, MBOAT1, MDFIC, MORC4, MS4A1, MYB, NAP1L3, NCALD, NPAS2, NRCAM, NREP, PEAK1, PLLP, PLP2, PRDM1, PTGER4, PTK7, SAMD12, SAMD3, SDK1, SERPINE2, SERTAD2, SH3BP5, SH3RF3, SLC14A1, SLC7A8, SNX24, SORCS3, SPATA6L, STARD9, STXBP1, SYTL3, TAFA1, TIMD4, TMEM45B, TOX, TPST1, TRIM2, TRPC1, TTYH2, USP13, ZBTB16, ZNF208

Column: jciinsight-2-93739-s002.xlsx-C_Tcd25p_cd31p-Tcd25p_cd31n_sig-gene
Genes (332): ABCA2, ABCB1, ACTN4, ADA, ADAM19, ADAMTS10, ADAMTS6, ADGRA3, ADGRE1, AFAP1, AHNAK, AIF1, AKT3, ALOX5, ALS2CL, AMMECR1, ANK3, ANXA2, AOAH, AP3M2, AQP3, ARHGAP18, ARHGAP26, ARHGAP5, ASIC1, ATP2B4, ATXN1, ATXN7L1, B4GALT6, BCL2A1, BCL2L11, BCL7A, BMPR1A, CA5B, CA6, CACHD1, CALCRL, CAPN2, CAPN5, CASP8AP2, CCL5, CCR4, CD200, CD248, CD274, CD58, CD69, CD79A, CD84, CD8B, CDCA7L, CDH23, CDK6, CDYL2, CEP41, CFAP36, CGAS, CHI3L2, CHML, CHN1, CLIC1, CLIC5, CLIC6, CNN3, CR2, CRIP1, CSGALNACT1, CTLA4, CTSA, CXCR3, CXCR5, CYP2J2, DACT1, DCBLD2, DENND10, DEPDC7, DGKH, DMXL2, DNAH6, DOK1, DUSP1, DUSP10, DUSP16, DUSP5, ECRG4, EDA, ELAPOR1, ELK3, ELOVL5, EPHA4, ERRFI1, ETV6, F5, FAAH2, FANCL, FAR2, FAS, FBLN7, FCRL1, FGFR1, FLNB, FLT1, FOXN2, FRMD4B, FRRS1, FRY, GALM, GALNT6, GBP2, GBP5, GCNT2, GIPR, GLIS3, GNAI1, GPR146, GPR15, GPR155, GPR160, GPR183, GPR25, GPRIN3, GZMK, HAPLN3, HAVCR2, HLA-DPA1, HLA-DPB1, HLA-DRA, HNRNPLL, HPSE, HRH4, HSPG2, HTR6, ICOS, IFI16, IKZF3, IL10RA, IL18R1, IL2RA, IL2RB, INPP4B, INPP5F, IRF4, ISM1, ITGB1, ITPRID2, KANSL1L, KCNQ5, KCTD3, KLF11, KLF6, KLHL13, KLHL29, KLHL42, KLHL5, KLRB1, KLRG1, KRT72, KRT73, KRTAP19-8, LAIR1, LDLRAD4, LGMN, LIMS1, LMLN, LMO4, LPAR5, LPIN2, LRIG1, LRRC7, LRRN1, LRRN3, MAF, MANSC1, MAP3K14, MAP3K5, MBOAT1, ME3, MEOX1, MICAL2, MICAL3, MMP28, MPP1, MPPED2, MS4A1, MTA3, MTRR, MXI1, MYBL1, MYO15B, MYO1B, MYO1F, MYO5A, NAA16, NBEA, NCF4, NFATC1, NIN, NMNAT1, NOG, NRCAM, NREP, NRIP1, NSD3, NUCB2, OGDH, OGFRL1, OPN3, OPTN, P2RY10, PAFAH2, PAK1, PAM, PBX1, PCNX2, PCSK5, PDCD1LG2, PDE4D, PDK1, PDZD2, PECAM1, PELI1, PHGDH, PHTF2, PIEZO1, PLAG1, PLEKHH2, PLLP, PLXDC1, PLXNA4, PON2, PPP2R2B, PRDM1, PREX1, PRG4, PRKD3, PTCH1, PTGER4, PTK2, PTK7, PTP4A3, PTPRJ, PTPRK, PTPRM, PXYLP1, PYHIN1, RAB11FIP1, RAB23, RAB27B, RAB34, RABGAP1L, RAP1GAP2, RAPH1, RASGRF2, RECQL, RHOBTB3, RNF175, RNF19A, RNF19B, RPH3AL, RREB1, RSAD2, RUFY3, RUNX2, S100A11, SBF2, SCRN1, SEMA5A, SESN1, SESN3, SGK1, SGPP2, SH2D1A, SHMT2, SLAMF1, SLAMF6, SLC16A10, SLC25A53, SLC35D2, SLC35F2, SLC4A8, SMAD3, SMPD1, SNX25, SOAT2, SP140, SPON1, SRGN, ST8SIA1, STMN1, STX11, SYNE2, SYT11, SYTL3, TAS2R60, TCF7L2, TENM1, TENT5C, TGFBR3, TIGIT, TIMP1, TMEM116, TMEM156, TMEM45B, TMEM62, TNF, TNFRSF1B, TNIP3, TP53INP1, TPM2, TRIB2, TSHZ2, TSPAN5, TSPYL5, TTC28, TTYH2, UBE2E2, USP44, USP6NL, WDR17, XKRX, XYLB, ZC3H12A, ZC3H12D, ZCCHC14, ZCCHC18, ZFHX3, ZNF415, ZNF496, ZNF600, ZNF711, ZNF827, ZNF831

Column: jciinsight-2-93739-s002.xlsx-D_Tcd25n_cd31n-Tcd25p_cd31n_sig-gene
Genes (178): ABCB1, ACTN4, ADAM19, ADAM22, AGMAT, AHNAK, ALCAM, ALOX5AP, AMPD3, ANXA1, ANXA2, ANXA5, APOBEC3D, APP, AQP3, ARHGAP5, ATP8A1, ATP8B2, BCL9, BIRC3, BMP2K, BTG2, BTLA, CACHD1, CACNA1I, CAMK2D, CAMSAP2, CAPN2, CASK, CCR4, CD200, CDC42BPB, CDC50B, CEP128, CHI3L2, CISH, CPM, CPNE2, CRTAP, CSF1, CTLA4, CTSH, CX3CR1, DENND10, DLEC1, DMTN, DOCK3, DOCK7, DPP4, DPYSL4, DUSP16, ECE1, ELK3, ELOVL5, EPB41L3, EPHB6, EPS8, EVA1C, FANCL, FHIP1A, FLT4, FOXP3, FRMD4B, FRY, GLS2, GPA33, GPR15, GPR63, GSE1, HAVCR2, HKDC1, HOXB2, HPCAL4, HRH2, HRH4, HSPB1, ID2, ID3, IKZF3, IL10RA, IL15RA, IL2RA, IL2RB, INPP4B, ISM1, ITGA4, ITGB1, KCNH2, KCNQ5, KIF5C, KLRB1, KRT72, KRT73, LAIR1, LRIG1, LRP6, LSR, MAF, MAL, MAN2A1, MAP3K5, MBOAT1, MDFIC, MEOX1, MICAL2, MICAL3, MORC4, MYB, MYBL1, MYO5A, N4BP2, NAP1L3, NCALD, NCF4, NELL2, NPAS2, NT5E, OAS1, PDE7B, PFN2, PHTF2, PIEZO1, PLLP, PLP2, PLPP1, PPP2R2B, PPP3CA, PRDM1, PTGER2, PTK2, PTK7, PTPRM, RAB11FIP1, RAP1GAP2, RCBTB2, RGMB, RHOH, RNF175, S100A11, SEMA3A, SERPINE2, SH3BP5, SIT1, SLA2, SLC14A1, SLC39A8, SLC7A8, SLCO3A1, SMAD3, SOCS2, SORCS3, SPATA6L, SRGAP3, SYNE3, SYTL3, TAFA2, TBXA2R, TIMD4, TMBIM1, TNFRSF1B, TRIM2, TRPC1, TSPAN15, TTYH2, UBL3, ULK2, USP13, VCL, VIM, WNT10A, XBP1, XKR7, ZBP1, ZBTB16, ZCCHC14, ZEB2, ZNF101, ZNF600

Column: jciinsight-2-93739-s002.xlsx-E-Unnamed_1
Genes (14): ABCB1, AOAH, CACHD1, CR2, CRTAM, FRY, HPGD, IKZF2, KCNQ5, LRRN3, NRCAM, NREP, SERPINE2, TOX

Column: jciinsight-2-93739-s002.xlsx-E-Unnamed_3
Genes (13): AHNAK, BMPR1A, EDA, FRMD4B, ISM1, LONRF3, MAP3K5, MBOAT1, PRDM1, STXBP1, TMEM45B, TTYH2, ZNF208

Column: jciinsight-2-93739-s006.xlsx-NP_EX_vs_NN_EX_short-Unnamed_0
Genes (11): ADAM23, AOAH, ARHGAP32, CACHD1, CFH, CR1, CR2, DST, PLXNA4, PYHIN1, ZNF462

Column: jciinsight-2-93739-s005.xlsx-MP_EX_vs_MN_EX-name_nns; jciinsight-2-93739-s004.xlsx-NP_ACT_vs_NN_ACT-name_nns; jciinsight-2-93739-s003.xlsx-NP_EX_vs_NN_EX-name_nns
Genes (575): ABCB1, ABCF1, ABL1, ADA, AHR, AICDA, AIRE, ALAS1, APP, ARG1, ARG2, ARHGDIB, ATG10, ATG12, ATG16L1, ATG5, ATG7, ATM, B2M, B3GAT1, BATF, BATF3, BAX, BCAP31, BCL10, BCL2, BCL2L11, BCL3, BCL6, BID, BLNK, BST1, BST2, BTK, BTLA, C1QA, C1QB, C1QBP, C1R, C1S, C2, C3, C4BPA, C5, C6, C7, C8A, C8B, C8G, C9, CAMP, CARD9, CASP1, CASP10, CASP2, CASP3, CASP8, CCL11, CCL13, CCL15, CCL16, CCL18, CCL19, CCL2, CCL20, CCL22, CCL23, CCL24, CCL26, CCL3, CCL4, CCL5, CCL7, CCL8, CCND3, CCR1, CCR10, CCR2, CCR5, CCR6, CCR7, CCR8, CCRL2, CD14, CD160, CD163, CD164, CD19, CD1A, CD1D, CD2, CD209, CD22, CD24, CD244, CD247, CD27, CD274, CD276, CD28, CD34, CD36, CD3D, CD3E, CD4, CD40, CD40LG, CD44, CD46, CD48, CD5, CD53, CD55, CD58, CD59, CD6, CD7, CD70, CD74, CD79A, CD79B, CD80, CD81, CD82, CD83, CD86, CD8A, CD8B, CD9, CD96, CD99, CDH5, CDKN1A, CEACAM1, CEACAM6, CEACAM8, CEBPB, CFB, CFD, CFH, CFI, CFP, CHUK, CIITA, CISH, CLEC4A, CLEC4E, CLEC5A, CLEC6A, CLEC7A, CLU, CMKLR1, CR1, CR2, CRADD, CSF1, CSF1R, CSF2, CSF2RB, CSF3R, CTLA4, CTNNB1, CTSC, CTSG, CTSS, CUL9, CX3CL1, CX3CR1, CXCL1, CXCL10, CXCL11, CXCL12, CXCL13, CXCL2, CXCL8, CXCL9, CXCR1, CXCR2, CXCR3, CXCR4, CXCR6, CYBB, DEFB1, DEFB103A, DEFB103B, DEFB4A, DPP4, DUSP4, EBI3, EDNRB, EEF1G, EGR1, EGR2, ELP1, ENTPD1, EOMES, ETS1, FADD, FAS, FCAR, FCER1A, FCER1G, FCGR2A, FCGR2B, FCGRT, FKBP5, FN1, FOXP3, FYN, G6PD, GAPDH, GATA3, GBP1, GBP5, GFI1, GNLY, GP1BB, GPI, GPR183, GUSB, GZMA, GZMB, GZMK, HAMP, HAVCR2, HFE, HLA-A, HLA-B, HLA-C, HLA-DMA, HLA-DMB, HLA-DOB, HLA-DPA1, HLA-DPB1, HLA-DQA1, HLA-DQB1, HLA-DRA, HLA-DRB1, HLA-DRB3, HPRT1, HRAS, ICAM1, ICAM2, ICAM3, ICAM4, ICAM5, ICOS, ICOSLG, IDO1, IFI16, IFI35, IFIH1, IFIT2, IFITM1, IFNA2, IFNAR1, IFNAR2, IFNB1, IFNG, IFNGR1, IFNL1, IFNL2, IGF2R, IKBKB, IKBKE, IKBKG, IKZF1, IKZF2, IKZF3, IL10, IL10RA, IL11RA, IL12A, IL12B, IL12RB1, IL13, IL13RA1, IL15, IL16, IL17A, IL17B, IL17F, IL18, IL18R1, IL18RAP, IL19, IL1A, IL1B, IL1R1, IL1R2, IL1RAP, IL1RN, IL2, IL20, IL21, IL21R, IL22, IL22RA2, IL23A, IL23R, IL26, IL27, IL2RA, IL2RB, IL2RG, IL3, IL32, IL33R, IL36R, IL4, IL4R, IL5, IL6, IL6R, IL6ST, IL7, IL7R, IL9, ILF3, IRAK1, IRAK2, IRAK3, IRAK4, IRF1, IRF3, IRF4, IRF5, IRF7, IRF8, IRGM, ITGA2B, ITGA4, ITGA5, ITGA6, ITGAE, ITGAL, ITGAM, ITGAX, ITGB1, ITGB2, ITLN1, ITLN2, JAK1, JAK2, JAK3, KCNJ2, KIR3DL1, KIR3DL2, KIR3DL3, KIT, KLRB1, KLRC1, KLRC2, KLRC3, KLRC4, KLRD1, KLRF1, KLRF2, KLRG1, KLRG2, KLRK1, LAG3, LAIR1, LAMP3, LCK, LCP2, LEF1, LGALS3, LIF, LILRA1, LILRA2, LILRA3, LILRA4, LILRA5, LILRA6, LILRB1, LILRB2, LILRB3, LILRB4, LILRB5, LITAF, LTA, LTB4R, LTB4R2, LTBR, LTF, LY96, MAF, MALT1, MAP4K1, MAP4K2, MAP4K4, MAPK1, MAPK11, MAPK14, MAPKAPK2, MARCO, MASP1, MASP2, MBL2, MBP, MCL1, MIF, MME, MR1, MRC1, MS4A1, MSR1, MUC1, MX1, MYD88, NCAM1, NCF4, NCR1, NFATC1, NFATC2, NFATC3, NFIL3, NFKB1, NFKB2, NFKBIA, NFKBIZ, NLRP3, NOD1, NOD2, NOS2, NOTCH1, NOTCH2, NT5E, OAZ1, PAX5, PDCD1, PDCD1LG2, PDCD2, PDGFB, PDGFRB, PECAM1, PIGR, PLA2G2A, PLA2G2E, PLAAT4, PLAU, PLAUR, PML, POLR1B, POLR1G, POLR2A, POU2F2, PPARG, PPBP, PPIA, PRDM1, PRF1, PRKCD, PSMB10, PSMB5, PSMB7, PSMB8, PSMB9, PSMC2, PSMD7, PTAFR, PTGER4, PTGS2, PTK2, PTPN2, PTPN22, PTPN6, PTPRC, PYCARD, RAF1, RAG1, RAG2, RELA, RELB, RORC, RPL19, RTRAF, RUNX1, S100A8, S100A9, S1PR1, SDHA, SELE, SELL, SELPLG, SERPING1, SH2D1A, SIGIRR, SKI, SLAMF1, SLAMF6, SLAMF7, SLC2A1, SMAD3, SMAD5, SOCS1, SOCS3, SPP1, SRC, STAT1, STAT2, STAT3, STAT4, STAT5A, STAT5B, STAT6, STING1, SYK, TAGAP, TAL1, TAP1, TAP2, TAPBP, TBK1, TBP, TBX21, TCF4, TCF7, TFRC, TGFB1, TGFBI, TGFBR1, TGFBR2, THY1, TICAM1, TIGIT, TIRAP, TLR1, TLR2, TLR3, TLR4, TLR5, TLR7, TLR8, TLR9, TNF, TNFAIP3, TNFAIP6, TNFRSF10C, TNFRSF11A, TNFRSF13B, TNFRSF13C, TNFRSF14, TNFRSF17, TNFRSF1B, TNFRSF4, TNFRSF8, TNFRSF9, TNFSF10, TNFSF11, TNFSF12, TNFSF13B, TNFSF15, TNFSF4, TNFSF8, TOLLIP, TP53, TRAF1, TRAF2, TRAF3, TRAF4, TRAF5, TRAF6, TUBB, TYK2, UBE2L3, VCAM1, VTN, XBP1, XCL1, XCR1, ZAP70, ZBTB16, ZEB1
